Source: Rummagene, which extracts columns of genes from supplementary tables. Genes are given as human symbols even where the study used another organism, and not in the table's order.

Genes (16): CDH2, CTNNA3, DES, DSC2, DSG2, DSP, FLNC, JUP, LMNA, PKP2, PLN, RYR2, SCN5A, TGFB3, TMEM43, TTN
Column: fphys-11-00834.nxml--Gene
Caption: Riele et al., 2017; and transforming growth factor β3 (TGFB3) (Beffagna et al., 2005; **Table 1**)  List of causal genes for ACMDesmosomePKP2DSPDSG2DSC2JUPAdherens junctionCTNNA3CDH2Nucleus/CytoskeletonLMNATMEM43DESFLNCSarcomereTTNIon transportPLNRYR2SCN5ACytokinesTGFB3

Paper: PMC7406798
